Gene lists read by software from the paper's tables and supplementary files (Rummagene). Names were converted to human gene symbols, whatever the organism studied; row order is not kept.

Genes (5): CBR1 FGFR2 KRT10 CBL GTF2IRD1
Column: msac214.nxml--Std_Name
Caption: levels: diploid (n = 25), triploid (n = 24), and tetraploid (n = 27) (**table 1**)  Natural MA LinesBDLBIECBLBENARNATBBEKCBRCKK

Paper: PMC9641995
